Gene lists read by software from the paper's tables and supplementary files (Rummagene). Names were converted to human gene symbols, whatever the organism studied; row order is not kept.

Genes (9): CCR1, CCR2, CCR4, CCR5, CXCR1, CXCR2, CXCR3, CXCR4, CXCR6
Column: ijms-15-04747.nxml--Chemokine_receptor
Caption: in intra-hepatic immunity as well as their expression pattern and function are presented in **Table 1**  Summary of the chemokine receptors and their ligands important in intra-hepatic immunityCCR1CCR2CCR4CCR5CXCR1CXCR2CXCR3CXCR3-BCXCR4CXCR6

Paper: PMC3975423
